Paper: PMC11811213
Source: Rummagene, which extracts columns of genes from supplementary tables. Genes are given as human symbols even where the study used another organism, and not in the table's order.

Column: 42003_2025_7604_MOESM1_ESM.pdf-10-DENND2A
Genes (10): ACOX3, FAT1, GSTA5, MFAP5, RAB19, SGCG, SPATA31F3, TOP1, VRK1, ZNF514

Column: 42003_2025_7604_MOESM1_ESM.pdf-11-ZNF514
Genes (14): ABCA13, BACE1, GSTA5, HEYL, IL17D, MGAM, MGRN1, STIM1, ZFP69, ZMYM2, ZMYM5, ZNF514, ZNF551, ZSCAN4

Column: 42003_2025_7604_MOESM1_ESM.pdf-12-ABCA13
Genes (14): ABCA13, ATP8A2, CA3, CREBBP, DENND2A, EOMES, GSTA5, LBH, MED8, MFAP5, PROM2, RAB19, VRK1, ZNF514

Column: 42003_2025_7604_MOESM1_ESM.pdf-15-Gene
Genes (6): DGAT2, FASN, GAPDH, GPAT4, PLIN2, PNPLA2

Column: 42003_2025_7604_MOESM2_ESM.xlsx-Sheet1-Nearest_gene
Genes (115): ADGRB3, ADH4, ADHFE1, AGPAT3, AKAP6, ALG14, AMPH, ANK3, ANKRD13D, ARFGEF1, ARL14EP, ASRGL1, ATP2C2, BCAS1, BDNF, CA2, CA3, CCDC171, CCDC57, CDC42BPG, CDH1, CDH13, CIMIP4, CLDN10, CLEC2L, CLYBL, CNOT2, COA1, COPS5, COX6C, CRH, CSF2RB, CSGALNACT1, CSPP1, CTNNA3, CTNNBL1, DCT, DENND2A, DNAH11, DNAJC5B, DOCK9, DUSP14, EPHA7, ERI1, FASN, FCHSD2, FMOD, FSHB, GABBR2, GAL3ST3, GPR141, GUCY1A1, H3-5, HAS3, HDAC11, HECW1, ITPK1, KCNMB4, KCTD17, KDM2A, KIAA1217, LONRF1, MAP4K2, MAP6, MCMDC2, MELK, MGAM, MLLT3, MND1, MOGAT2, MYBL1, NAXD, NCF4, NEDD4, NFIA, NUBPL, OLFML1, PDE6A, POLA2, PPP1R42, PREX2, RAD9A, RBM17, RBPMS, RCHY1, ROBO3, RRS1, SEMA3E, SGK3, SIPA1L2, SLCO5A1, SNX19, SSH3, STK17A, STUM, SVOPL, TANGO6, TASP1, TBXAS1, TEX30, TGDS, TRHDE, TRIM55, TST, TTC23, TTI1, UNC13A, VCPIP1, VPS13D, VPS41, WRN, ZC3HAV1, ZFP90, ZMAT4, ZNF804B
